Source: Rummagene, which extracts columns of genes from supplementary tables. Genes are given as human symbols even where the study used another organism, and not in the table's order.

Genes (6): SOX9, GAPDH, BGLAP, RUNX2, COL2A1, COL10A1
Column: 1471-2474-8-16.nxml--Gene
Caption: cultures were suspended in RNA-Bee™ (TEL-TEST, Friendswood, TX, USA). Alginate beads were dissolved in **1**  Primer and probe nucleotide sequences of the tested genesGAPDHRUNX2BGLAPPPARG*SOX9AGC1COL2A1COL10A1

Paper: PMC1808058
